Paper: PMC8244054
Source: Rummagene, which extracts columns of genes from supplementary tables. Genes are given as human symbols even where the study used another organism, and not in the table's order.

Column: JMS-56-e4730.nxml--Sample_no
Caption: The δ1**3**  δ13C values (‰) of the main sugars and their differences Δ δ13C in honey samples measured by LC‐IRMSS1S2S3S4S5S6S7S8S9S10S11S12S13S14S15S16S17S18S19S20S21S22S23S24S25S26S27S28S29S30S31S32S33
Genes (19): RPS21, RPS17, RPS13, RPS26, RPS28, RPS24, PSMD1, RPS5, RPS15, RPS29, RPS18, RPS27, RPS25, RPS23, HTR1E, RPS16, FAU, RPS20, RPS19
